Gene lists read by software from the paper's tables and supplementary files (Rummagene). Names were converted to human gene symbols, whatever the organism studied; row order is not kept.

Genes (10): HRAS PIK3CA PIK3CB STAT3 EGFR PIK3CD SRC AKT1 PIK3R1 HSP90AA1
Column: 41598_2025_Article_18358.nxml-Table_3-Gene

Paper: PMC12475171
